Paper: PMC8973612
Source: Rummagene, which extracts columns of genes from supplementary tables. Genes are given as human symbols even where the study used another organism, and not in the table's order.

Column: 13048_2022_969_MOESM4_ESM.xls-Variant-Symbol
Caption: 48 genes had variant sites, including 94 SNP,1 INS, and 1 DEL (Supplementary Table **3**)  Additional file 4
Genes (47): TEK TEKT5 H4C13 SLC5A1 SLC22A3 FHOD3 SEZ6L CDH8 RIPOR2 DMRT3 CACNA1C MCTP2 NLGN1 NTRK3 ZFP57 LIPG H3C11 PNLDC1 C16orf89 KNDC1 SV2B SLC14A2 SPATA16 CNTN6 CCIN DQX1 CDH20 DPEP3 CD274 GLIS3 GJA8 CDHR1 SLC39A2 CECR2 NOS2 SYNM MMP1 DPYSL4 MMP3 VSTM2L PRMT8 CD209 SYT9 TBXT FRMD1 DMRT1 GDF3

Column: 13048_2022_969_MOESM7_ESM.xls-prognostic-EXP-Gene
Caption: differentially expressed and 29 genes with different CN signals were obtained separately (Supplementary Table **6**)  Additional file 7
Genes (33): SYNM TEKT5 NOS2 ZFP57 SLC39A2 DMRT1 DPYSL4 SV2B SLC5A1 FRMD1 DPEP3 SLC22A3 GLIS3 MMP1 CDH8 MMP3 PNLDC1 RIPOR2 DQX1 VSTM2L TBXT CACNA1C GJA8 GDF3 CNTN6 CECR2 LIPG SEZ6L NTRK3 NLGN1 CD209 CD274 SYT9

Column: 13048_2022_969_MOESM7_ESM.xls-prognostic-CN-Gene
Caption: differentially expressed and 29 genes with different CN signals were obtained separately (Supplementary Table **6**)  Additional file 7
Genes (29): SYNM DQX1 FRMD1 SLC5A1 SYT9 PNLDC1 TBXT CCIN CDH20 H3C11 GJA8 NLGN1 NTRK3 CDHR1 GDF3 VSTM2L SEZ6L CNTN6 TEKT5 C16orf89 ZFP57 CECR2 SPATA16 H4C13 CD274 CACNA1C PRMT8 SLC22A3 TEK

Column: 13048_2022_Article_969.nxml--Gene
Caption: when the lambda value is 20.88803 after 1000 cycles of cvl algorithm calculations (Fig. **5**)  Optimal prognostic-related genes used to construct the prognostic risk modelGJA8PNLDC1SLC5A1VSTM2LCACNA1CSEZ6LGDF3SYNM
Genes (8): GJA8 VSTM2L SYNM SLC5A1 GDF3 SEZ6L PNLDC1 CACNA1C

Column: 13048_2022_969_MOESM2_ESM.xls-mRNA-test-diff-Group
Caption: normalized and the box diagram before and after standardization was shown in Supplementary Figure **1**  Additional file 2
Genes (1008): OR2L13 MPIG6B GAGE8 LUZP4 IFNL2 PSORS1C2 ZIC2 SCGB1A1 AOX1 SLC25A48 S1PR5 UBE2NL PLA2G1B GTF2A1L STMN2 FCER2 FZD9 AQP12B GFAP OPRPN AADACL3 VENTX CLRN3 BAGE REG3G IRX1 SH3GL2 SEL1L2 PGC KLHL30 LCE3E RPTN FOXA1 SAA2 AURKC WNT3A SPNS3 IGFL1 ZFP57 SV2C SLC17A7 TBX20 LAMA2 SMPX DLX6 TMPRSS15 CLDN8 NPPB TSPAN8 TUBA4B MICU3 LMO1 ERICH3 LILRB5 ASIC2 ADAMDEC1 CAMK4 TIGD3 PABPC3 EML6 SPAG6 DLX1 TM4SF5 RHOXF1 COX8C MYOCD MAGEA9B OC90 SYT4 ANXA10 SFTPB KERA PDE3A TPTE CCL3L1 OMP TH AMELX DNAI2 WFDC12 GABRB3 FOXD2 C5orf46 MBD3L1 HTR1E CRYGB NOS2 FCRL2 FTHL17 CTLA4 MATK PRSS3 POPDC1 POU2AF2 ANXA8L1 FOXG1 SLC6A4 SIM2 CDH12 ELOVL2 SORCS1 AQP7 DEFB4A SLC13A5 MAGEB1 ASCL3 PAGE2B CCL3L3 GABRG3 SLITRK6 FGFBP1 KLHL34 DUOXA1 IRS4 CFAP47 TMEFF2 CHRD TGM7 ROS1 FBN2 AADAC DNAJC22 RNF175 CYSLTR1 HABP2 CCK LGALS7B DPYSL4 TEKT3 HSPB3 HOXA11 NAT2 SOHLH1 TRIML1 SCGB1C1 TMEM72 SLC8A3 GBX2 POPDC3 NRAP NCAM2 CNTNAP4 VNN1 CNTNAP5 CACNG5 GRAMD1B UGT2B11 ALPI LIPG ADCYAP1R1 INSL6 SCN9A CALHM4 BPIFB2 GNAO1 DUOXA2 HOXB9 GAGE2D CACNA1C PLPPR3 LAMA1 TG CR1L CADM2 TNMD KCNE1 DEFA5 NKAIN2 WNK4 PCSK6 CFAP141 SLC19A3 PAQR9 TAS2R3 SIGLEC11 MT4 CASS4 SIX3 CLSTN2 SHISA6 RASGRP2 CDH8 SIDT1 UGT2B17 SCGB1D4 H4C6 TFAP2B BPIFB3 P2RY1 CAMK1G LIPF ITGA8 FIBCD1 GALR2 XPNPEP2 KCNB1 SLC10A1 SGCD SMR3B PLPPR1 IL12RB2 MAGEA11 PCDHB4 PCDHB7 GRIA4 OR7G3 KRT38 SLCO4C1 AQP8 FRMD1 LRP2 PCDHB8 B4GALNT1 SATB2 OR2C3 CCDC177 KRTAP13-2 CD3G FAIM2 AMPD1 ANKRD34B NCR3LG1 IRX6 CCDC68 EFCC1 KRT81 DHRS9 ISLR2 LBP NDNF CXCL11 BPIFA2 EFR3B SLC1A6 IL21R KCNK3 QRFPR TRAPPC3L PCDHB16 PLIN1 ITGB3 DMRT1 ERMN NTN3 NR5A2 EXD1 MYOG LMNTD1 PREX2 ITIH2 TCEAL2 IL7R OPCML WIPF3 NLRP4 NKX6-1 PSG4 GATA4 CDC20B USH1C SMTNL1 PAH DLGAP2 GLYATL1 PRND CFTR ARHGEF38 ATRNL1 PNPLA5 PTCHD4 HAPLN1 PITX1 VWA5B2 EN2 PAX5 NPY H1-5 MAGEE2 LAX1 LCE3D OPN4 C14orf180 GAP43 WFDC11 PDCD1LG2 CALY GFRA1 COL4A4 FOXL2 CYP4A11 AQP4 PCDHB15 SLC35F1 CALCB OR1N1 NPY5R MYBPHL CADPS SERTAD4 CRYGD RSPH9 LGALS7 TBXT IRX5 MUC6 POU2AF1 GCSAML KRT6B FLG AQP12A SBSN SLC39A2 SLC5A12 AKR1C8 KCNJ16 ADTRP P2RX3 SSUH2 SPMIP8 SHISA3 NBPF15 KCNJ10 PRSS33 SPOCK3 SLC1A2 MCTP2 DEFB123 BCAS1 NOG CPEB1 BPI ST8SIA6 SLAMF7 OXTR RBP2 CD79B DMRTA2 NPPC H2AC21 CCDC160 CDHR1 LPL GPR15 PLP1 OBP2B CYP4Z1 DNAH12 PPP2R2C SNTN VSIG2 NSG2 SV2B NPTX1 SYT9 PPP1R14D FAM133A SRL IL33R CLEC2A CYP1A2 HCRTR2 CGB5 ZIM2 NEXMIF PLA2G2A NELL1 ARL14 FGF17 PRPH TREML2 TAS2R1 GDF3 IRF4 CST5 TRIM15 GNAT3 GDF5 KCNA3 COL2A1 OSBPL6 DMC1 DUOX1 EPHA7 FUT6 TNFRSF13B C4BPA SCN3B NRG3 IZUMO2 RFX4 OTC PAK3 SIGLEC15 PRKAG3 ALG11 RNF186 RUNDC3B AXDND1 GCK ITLN1 P2RX1 CNGA4 GAGE10 SLC7A11 BRINP3 TCEAL6 SLAMF6 CLEC18C CFAP107 PDZK1 NKX6-3 ADAM23 SPRR2G POU3F4 SEZ6L FAM216B VSX2 UGT2A3 DPF1 FGF16 FCRLA GSTA3 FOXD3 SLC25A41 PPP1R42 HMX3 MYL7 RXFP4 SLC52A1 DEFB135 MAGEA4 SLFN12L TMEM132D MGAT5B SSX1 TRIM61 ZNF385B FMO3 PASD1 CRIPTO TUBAL3 SSX5 PROK1 CXCL13 STAP1 MYOC SPANXN5 FGF7 SCGB1D1 CRYBB2 GJA8 OTX1 OR56A3 PRODH2 NEUROG3 PAGE1 ARHGEF26 HDC SUN3 TRABD2A C2CD4C SOX2 IL13RA2 TNNT2 TMEM232 PCLO LIPC DIO2 ENPP3 CCL13 HELT PAGE2 SOBP MNX1 ZBP1 IHH ALDH1L2 CPNE5 H2AC12 TCF15 FFAR3 TCL1A SLC16A11 KCNQ4 CECR2 CRCT1 SPATA16 SCGB3A2 TMEM179 C1orf94 CCL19 CCDC190 FLT1 PON1 CD38 MYOZ2 IGDCC3 HOXB13 IVL HHIPL2 PAX6 RELN DNAAF6 VSTM2L NIPAL1 GCNA FCRL5 ADIPOQ AIM2 CNTN6 GUCA1A SHD CHIA CCDC17 COL26A1 GPR17 BCO1 ATP2B3 HOXA4 SAA4 NAA11 MTTP H3C7 BARHL2 ARID3C RAET1L SHH OR3A2 ODAM NCKAP5 SPANXC SLC16A12 RBM20 CDHR4 HAL FAXC PTGFR MLIP DPEP1 POU3F2 NEFM CD79A SLC8A2 AKR1B15 CYP27B1 GNG8 FMN2 CHRDL2 GIP SULT1E1 GRIN2C AFAP1L1 VSTM4 PRLH AMER3 CDH4 NKX6-2 KCNN3 CFAP77 DEFB126 DAZL FOXA3 PAPPA2 NTRK3 LRRC18 ZP2 TMEM151A SPDYC ENTREP2 HOXA9 CD274 GRM4 KRTDAP HBE1 DPP10 CMKLR1 PCBP3 SLC6A3 JCHAIN KRT31 KCNH5 HCN4 ZFP42 CD70 HRG FOXL2NB CCDC60 FAM184A CNTN2 FGFBP2 PFN3 TAGLN3 OXT CELA3A C1QL4 AWAT1 IGFL3 PITX2 SERPINA11 PLA2G2D GPR20 NKX2-8 PPARGC1A ZMAT4 CD209 DRD1 SLC27A6 STAR PTH2 CCL22 SLC4A8 KCNA6 FGF8 TEX12 TFF1 APBA1 LMX1A GDPD2 EDAR HOATZ COX7B2 NPHS1 PRRT4 SLC14A1 GDF6 CTSG BATF2 DQX1 CHST9 ABCC9 OPTC SOST DPP6 SLC12A1 CCR7 GABBR2 NAALAD2 BRDT MEOX2 DPYSL5 KRT12 RLN3 PRLR NLGN1 TTC29 ZIC1 LY9 CTXN3 FOXB2 CCL18 FAM163A NRG1 OR3A1 MAGEA6 H4C13 C1QTNF2 MMP10 GBP5 DCD PLA1A MAGEB2 CHST8 HMX2 AGR2 KRABD2 ADAMTS5 CIMIP1 HSD11B1 CALML5 MAGEC2 HOXD11 OR2T8 THSD7B CCDC198 TNFSF15 SOX8 RNF128 COLEC11 MAGEA12 LRP1B SLC5A1 LGI1 CALML3 OR2C1 COL9A3 PRMT8 CAPN13 MUC5B MAB21L1 PYDC1 FLT3 CA10 C10orf120 DKK1 PENK PLD5 FABP9 KRTAP3-3 CADPS2 KNDC1 ONECUT2 PCK1 GJA3 CHIT1 PCSK1 SP140 PADI3 GPX5 AREG PYY NXPH2 HHLA2 DPP4 FBLN7 OR12D3 SCRG1 MYH4 FGF3 KANK4 TOX3 SERPINB3 GLI1 PTCHD1 AMHR2 APOC4 TMEM132B MYO3A PGA5 FEZF2 USP6 FILIP1 GAS2L2 SOCS2 KNCN ZNF114 FOXD4 TEK DEFB118 IGSF5 CDX1 DLX2 SACK1C SPRR2F SERPINB7 S100A7A CACNA2D2 C14orf39 HEPACAM ACTC1 ADORA2A PNLDC1 ASPA OR5V1 HAND1 SRD5A2 H2BC26 APOBEC4 SLC14A2 COL17A1 DCLK1 SLC38A4 BTNL8 KRT13 MMP26 TMEM31 LRRC2 H3C11 UCMA RGS7BP SYNDIG1L AQP6 TNFSF18 MASP1 VSTM1 ZSWIM5 PPY DRC5 EDA RS1 CST11 PCDHB5 NTSR1 C16orf89 TMEM207 CCIN CHRNA1 ZFR2 TMEM272 LENEP RIPPLY1 MS4A1 TGM3 CHRNA4 REG4 VRTN SHCBP1L HMCN1 SHROOM2 PPM1L SLC51B GFI1 SYT2 BRSK2 DLGAP1 TSSK2 SLC32A1 APCS LTK EPS8L3 HEPACAM2 GAD1 PNMA5 SLC22A2 ICAM5 TLCD3B NGB GALNT8 CT45A5 USP51 CD80 GRIK2 GAL CLDN2 ORM2 TCF21 CATSPERD KRT86 VSTM2A SPTB MCHR1 RIPOR2 TMPRSS9 LCE2A DGKK ANGPTL5 CFAP299 RAB9B FEZF1 ACER2 SLC16A8 SORCS3 SLC4A4 PLCH1 SLAMF1 CATSPERB PTHLH PLCXD3 B3GALT2 HBM SPTSSB GNA14 ZSCAN10 NUGGC MYEOV TCF23 OLFM4 HBZ TINAG CST9 EPHX3 SLC38A3 SGCZ TMEM252 PTF1A GLT1D1 CTAG2 DPPA4 GYPA CCN5 MAB21L2 DPF3 CRISP2 CHP2 DHRS2 GSG1L CDH22 GALP SLC38A8 ICOS BIRC7 SPATA4 CNTN1 FYB2 DPEP3 MC4R RIIAD1 TKTL1 TIGIT MLNR CLEC18A KRT14 TEKT5 C1orf87 CR2 LHX8 LHX2 KLHDC7A CDHR2 PROKR2 TEKT4 POU3F3 ALOX12B HOXA2 TDRD9 TTYH1 TMEM35A MBD3L2 RAB27B LMX1B ESR2 VPREB1 PAX9 DCX TNFSF11 IL24 NPR3 GPR158 PCDHB3 KIAA1549L MUC2 INSL4 HMGCS2 MEIOB ADAMTSL3 TGM5 ENPP6 BFSP1 SCGB2A2 CD40LG OR2B6 AQP2 SLC22A3 RTL9 KRTAP3-1 SRARP MME PCDHB11 ADRA1B GPR141 SYNM GALNT16 OLFM3 CRHR1 SLC25A47 TRHDE SLC35F3 DMRT3 LTA ZIC4 CDH20 DEFB125 DKK4 HOXA13 LHFPL3 TIFAB NKX2-5 CCR2 CASQ1 TCN1 TRIM55 CNKSR2 KCNJ1 MAGEA3 SLC30A3 GDA OTOP1 FER1L6 GPD1 WDR49 TRIM48 GALNT9 MMP3 AKAP14 GSTA5 JAKMIP2 FRMPD1 SCUBE3 GJD4 B3GALT5 KRT34 ACE2 MYL4 GPHA2 BRINP2 TACR1 PPP1R1A LGALS4 MMP1 RIPPLY3 SPIN2A TNFRSF17 UCN2 ANKRD33 ARX NWD1 FAM9C NTN5 ROBO2 KLHDC7B ALDH1L1 GLIS3 FHOD3 PTPRB CCL7 LBX1 DPPA5 SERPINB4 PRKCG

Column: 13048_2022_969_MOESM2_ESM.xls-CN-test-diff-Gene
Caption: normalized and the box diagram before and after standardization was shown in Supplementary Figure **1**  Additional file 2
Genes (1732): H4C2 C18orf21 CCL19 HRCT1 FCSK RPRD1A PPP6R3 NIPAL4 ZNF70 RPL27A THG1L CNTN4 LIX1L MRTFB RFX4 TMEM126A E2F4 TARS3 TMCO4 TESK1 RNF144B TTC28 SOX30 TCAP TMEM125 IFNA14 SCGN TPPP3 MTMR14 RANBP10 CREBZF HORMAD2 SEC22B NQO1 TEAD1 RPL32 MRPS18B CCNB1IP1 KREMEN1 PRUNE1 GABBR1 ECHS1 CDH20 WWC1 UQCR10 SUPT16H UBR4 GMPR IGF2BP3 ZSCAN12 GRM5 MTMR10 TFAP2E ZNF136 PNMT MRPL40 GPAT4 FBXO30 YDJC PRKAB2 EDC4 RAB4B LRRC8E PGAP3 TMEM117 OR2J3 DEUP1 CNDP2 VPREB1 GGT1 EMSY TCP1 TMEM184C JAK2 H2BC21 NXN HDGFL1 POM121L2 PCGF1 VLDLR ATP6V1E1 RAB21 ZNF407 TPH2 BRAT1 CHEK2 TFB1M CCDC171 SIT1 DDX19B DLL1 QKI MICOS10 TENM2 AGPAT5 CTIF ZNF687 TMOD4 MYORG IQSEC1 PTP4A2 MON1B SAXO5 KIAA1328 GPHRA EBF1 PSMD7 NPR2 CCNJL FAM90A1 IQGAP1 OR51E2 CFAP300 CFDP1 RSPH3 SPOCD1 LYVE1 RAP1B MAPK1 ALPK2 DGAT2 PLG ZDHHC14 GREB1L CACNA1C MYO7A COMT NAGPA C22orf39 CLEC3A LINS1 PEX5L PIK3CA ZSCAN23 DCAF12 DCDC2 MBP PRKN GSTT4 H1-1 SGSM1 CHMP1B IL26 APOBEC1 PRB3 CLIC4 RAD52 TUG1 RGS9BP DTNA MEF2A PEX5 POLDIP2 LRRC75B SEMA4B ZBTB8B CGN ZNG1A BCAM GNAL RTKN IL12B MOGS IFNB1 MICAL2 NKAPL PCM1 GJA8 CABYR INO80C OR5P3 TBC1D15 DCTN3 KIF7 RIC3 KCNV2 ME3 CNDP1 CABIN1 HDHD2 MANBAL RSPH14 ADGRA1 HSBP1L1 ACAN NELL2 VPREB3 ENHO FAM76B CES3 XRRA1 MRPS21 RSRP1 TYRP1 SLCO3A1 GABPB2 PRL PCP2 ESS2 ACD SNX9 LYSMD4 ZNF823 LRRC34 EIF4ENIF1 CCDC82 DCDC2B TNPO2 TTC23 ANP32E ABR KCNG2 ZNF491 MMP1 MATCAP1 PLA2G5 KIAA0319L DUS2 OR2B6 IMPA2 KAT6B SUSD2 DUSP18 TEKT5 ABHD3 GABRG2 H3C2 GEMIN4 SOD2 CNOT2 ZNF709 ZNF536 CCNP ADGRE1 RLBP1 TMEM170A MMP26 POLR3GL FOXM1 RFLNB SLC14A1 ZNF317 SLC17A1 ZNF516 AKAP13 TMEM263 ADAM19 THOC5 MMP20 OTUD7B ZNF397 TIMM21 USP47 BCL2 ZNF853 DRICH1 NUDT17 ADAMTSL4 CTXN1 TBP MTMR11 SERTAD1 HAPLN3 DEK TARS2 UPB1 RELT PIAS2 MTRF1L CTBP2 STPG2 CD226 SWAP70 MPDZ DLG2 DCTPP1 H1-2 GOT2 GNE DIPK1C PLD1 TMEM212 C1S DCUN1D5 CHD1L TM2D3 CYB5A GFOD2 LSM11 SLC39A2 INTS15 TTLL13 PTPRM NECTIN2 PRC1 CD160 GOLPH3L SLC4A5 PSIP1 PRR14L CERS3 H3C10 GLIPR2 LMO1 CDH3 FUT4 SLC66A2 C9orf72 WDR83OS SNX27 CCNE1 PCSK6 B3GNT6 TCF4 CARMIL2 TMEM8B ATP10B RTL10 STPG1 CDH11 PLGRKT ZNF442 TRIM68 ZNF24 PDE10A PSMD4 EXOC3L1 SLC28A1 DENND4C NFIB GET3 UVRAG PATZ1 C6orf62 TERF2IP MYO1F SELENOS CCIN RPL22L1 RTCB LAMA3 LRRC31 MMP7 IP6K3 ZNF322 PRAM1 GNB1L MMP8 MTAP MDM2 FAT3 HBD DDR1 DYRK2 PTPRD YWHAH PI4KB ZDHHC8 MYL11 MTHFD1L MMRN1 MCOLN1 ENKD1 MLANA CHORDC1 DMBT1 TIMP3 GP1BB NOX3 ACP6 RHD TPD52L3 GDF3 MTNR1B OR7E24 NAALAD2 TAS2R19 IFNA16 XBP1 TLN1 MMP27 GHSR OR2B2 RLN2 P2RX6 MMP13 GHITM INSL4 PIP5K1A MIF FHOD1 ELMO3 GLOD4 MOB3B LONP1 THEM5 CYFIP2 RPN2 SOX17 SUN1 CEP126 PWWP2B CNTFR TMEM62 KLHL22 LURAP1L ZNF443 FBXO5 GSTT1 TTC5 ECM1 AK3 CLINT1 ZNF236 SCNM1 IMPACT SLC17A4 HAVCR2 GMNN LRRC28 INSR DYNLT2 NUDT7 PVR C1R MAT2B IFT20 MICAL3 STK33 RMC1 BOLA1 ZSCAN31 OR2J2 CYP2E1 HMMR RPRD2 PRAP1 TRIM6 C11orf16 MPPE1 SLC13A5 MAP3K4 HTRA1 ITGA5 SESN3 SLC2A11 RGS20 SPMIP6 H2AC4 NOB1 MYO1C PRM2 CCNG1 RP1 BID RORC ERMARD ECT2 DMRT2 TRMT2A DMRT1 ESCO1 AFDN SEC62 C22orf31 COX19 SOCS6 EIF4EBP1 GAL3ST1 IFNW1 TDP2 MORC2 TNFSF10 TCN2 RNF141 NFATC3 HBB MED15 TNFAIP1 ZNF280B TOX4 CNR2 ZNF625 H2BC3 ABCB5 FAM219A BTBD16 MECOM BCR SV2B GALNT1 OR51M1 BMPR1B COG4 SPAG8 OR51B2 ZMYM4 EED BRPF1 DDX28 CLDN20 TRIM5 DSN1 KCNMB4 RETN GPR84 MEX3C CDKN2B PDCD5 CREB3 CCDC81 ACTRT3 RSF1 GDPD5 UNC13B ATF7IP2 GLG1 OR51I2 KIF25 UHRF2 CDC42SE1 FBXO15 CABP7 DEPDC5 TANGO2 DNAI1 OMP SLCO2B1 AGBL1 CDC37L1 ZNRF3 MBD3L2 IFNA1 FBXL8 SPATA16 PDCD1LG2 CA7 SPATA31F1 ALPK3 SEPHS2 ZNF44 KCNMB2 SAXO6 DNAJB13 NRIP2 WNT5B ASCC2 ZSCAN16 FBLL1 ACAA2 JRKL BIRC3 LRP3 SPATA6L EMP2 DCC NRIP3 CCDC83 PIK3IP1 ARVCF PLIN1 GGT5 SAMHD1 IDO1 PLA2G2D SMAD4 ZNF771 MYO5B OR51B5 SLC35E4 PLPP6 SYT9 ZNF12 UCP3 SIGMAR1 SCUBE2 OR5P2 YPEL1 GLIS3 PRDM9 TMEM121B TEK VTN RAB38 CENPT EXOSC6 CPM CAP2 CXXC1 PPIAL4A LCAT SF3A1 ROCK1 CCZ1B ZKSCAN8 TCIM TLCD3A PANX1 PLEKHO1 PDP2 KIAA0319 FNDC1 NRSN1 IER3IP1 PNPLA6 RHCE POLR3C TPM2 ST8SIA2 KCNQ1 TSHZ3 SLC25A18 CDK12 RECK AUP1 TMEM9B SERPIND1 MUC16 NNAT TRPM1 PPM1F TTLL2 ZNF503 TRARG1 WDR83 KCTD14 CIITA CPPED1 TEP1 CELF4 SV2A FAAP24 TENM4 PAOX CDKN2A OR51B6 SPCS2 ST3GAL2 RCCD1 AGPAT4 TIGAR ISG20 SLC46A1 TIMM22 EEF2KMT PIWIL4 UBAP2 CCDC28B TUB H2AC17 SFRP1 RBM24 C1orf216 MOGAT2 IGF2R TLX2 GRIN2A H2BC12 DPEP2 KIF24 GFOD1 DPEP3 MIB1 SNCA IGF1R ALG1 HJV DERL3 CD274 PRODH MAML2 ZC3H7A TAF1D PEX11G TDRKH GDAP2 UBAP1 CLEC16A APH1A UQCC2 TSKU ITK C6orf118 CRKL TMEM253 SLC24A2 RRAGA LIMK2 COQ8B PRPF3 SLC17A8 HNRNPC UTF1 ARPC4 PDZK1 YWHAE FBN3 ZNF48 TBL1XR1 CNTN6 FAM120B CCL27 UNC93A BPIFC MCL1 BTN1A1 POP4 SNX29 CBLC DNAJB5 ZNF791 TMEM97 TSNAXIP1 VAT1L PANK3 DYM RHPN2 IFT74 OSGEP TMEM184A NAP1L4 NUMBL CLNS1A PHF10 OR7D2 CLEC18A ZNF490 C18orf32 SFI1 ZNF844 PNP MBOAT1 MBD2 PPP1R1B PHC3 CER1 TRIM38 PRKG2 MAPRE2 TXLNA TMEM126B NR1H4 VAV1 SNRPA FOXJ2 RBM8A SMPD3 C19orf47 MBD3L1 CRYBB1 SLC14A2 UFD1 BLVRB FES IFNA21 ACER3 NDUFC2 CCDC107 WTAP THRSP HNRNPR PARP2 CCR6 PSMG3 RFX5 CLEC4M SNRPD1 MRM3 TYR MOG OSM CHD8 SHKBP1 ITPKC VCP CHST6 VSTM2L TRADD EIF4G2 ARHGEF39 H4C3 HACD4 FABP6 H2BC14 NARS2 SLC22A2 IL33 MRPL18 RCL1 NOL4 H4C13 PDCD2 AKR7A3 MRPL48 GPR146 JAKMIP3 MMP12 GTF2H4 CARS1 RNF216 URI1 PRAME VARS2 CD209 RNF19B IQCC ITGA10 CCDC68 UBE2L3 RTN4R SPECC1L RIPOR2 H3C3 ZMAT5 FAN1 SLC7A6 SCAF8 TTC39B CCDC142 H4C7 IFNE GHRH RBBP8 PRM3 ISX ACTL9 PES1 INTS1 NCEH1 TUBGCP2 THBS2 PDPR LGR5 MTG1 MFGE8 CCDC117 SPATA31G1 LINGO2 RFWD3 MAN2B1 TFIP11 INPP5J MTERF2 UCP2 OR2H2 AP3S2 PLEKHG4 CRYBB2 ZNF396 H2BC1 SOX4 SMARCAD1 TXNL4A CWC15 MBNL2 ELOA2 KIF13A STK32C GSTT2 TMEM39B HINT2 GPR83 KNDC1 BNIPL GSC2 PAFAH1B1 CTDP1 SMIM21 NUDT19 H2AC8 AAMDC PIAS3 SNRPD3 OSBPL1A PIGO PAAF1 IRX5 OTUD3 SLC2A3 CERS4 ATXN1 EMID1 ABT1 CELF3 MLLT3 TMEM41B HPGDS PLD3 RMI2 NDUFA7 PRMT8 FMO5 THAP7 C1orf210 INPP5A CDKN1C RPL17 H1-4 ZNF557 EQTN ARRDC4 H3C12 MRPL15 XAB2 SBF2 CDHR1 VMA12 MAPK4 CHCHD10 SHPRH PCDH15 DPY19L3 PAK1 TNFRSF17 SERPINB12 IL11RA CLTA TBC1D10A NUP107 WSB1 RNF185 UQCRFS1 HIPK4 SMIM12 OR51E1 HMGN4 ST8SIA5 RHCG TMED4 PI4KA HSF4 MRS2 PRSS23 GALR1 BTN2A1 RNF169 MN1 SMIM19 TSHZ1 DPYSL4 FHOD3 CCT8L2 BFSP2 TRIR RASL10A CDH16 SALL2 IDH2 AK2 KPNA6 TIAM2 ME2 AEN LHFPL4 GPX5 EEF1AKMT2 CES2 KATNAL2 MAFK SAXO1 H1-3 NECAP1 ELP2 PITPNA SLC25A1 NUP42 PRKCI KDM4D FAM8A1 HMGXB4 DLGAP3 PACRG RIOK3 ZNF74 RPGRIP1 SMARCA2 ITGAL WNK1 GARIN3 SYN3 ATP6V0D1 H2BC13 VPS72 B3GNT9 CCND2 ENSA CCDC116 LRIT1 RNASET2 WDR93 KDM1B TRAPPC5 C1GALT1 SLC22A1 LZTR1 NUDCD2 ZNF165 HTR6 FBXO7 THAP11 ARID1B PLEKHF1 EIF3F PGBD1 TAGAP SLC36A4 NUDT2 PSMB1 SYNM VENTX GABARAPL2 FKBP4 SLC9A5 METTL16 CCSER2 ITFG2 CERS2 ZFP57 SLC7A9 YAP1 ZBED5 H4C1 HORMAD1 OR51I1 KDM4C DHPS HNRNPM CRK BTN3A2 SNN KCTD21 VPS45 PHLDA2 SCAND3 OR2B3 CLEC4C RHNO1 MOCOS TUSC1 ADAMTS17 COA4 SRRD DET1 RIC8B PDLIM5 SMAD7 GAB2 RIC1 ACAT2 NUP153 SLC66A1 CHL1 RFPL3 CA9 STOML2 HDHD5 SIRT5 GAB4 CBFB H2AC14 TMEM123 SMTN RGL4 RSPH10B2 NETO1 EVI5L SLC67A1 CDKAL1 RPS6KA2 CAPN5 SLC17A3 FUCA1 ZNF436 PEX26 MRTO4 ANKRD27 FAM174B DEXI H2AC6 SCARF2 ZNF143 VPS53 GABRA6 SALL3 COPZ1 ZSCAN26 CALY GTF2H5 MCTP2 ANKRD49 AMPD3 CYP2A7 SELENBP1 THAP2 KCTD19 SGSM2 MRPL46 ZNF311 MYLIP NANOG ZNF280A CD72 H2BC5 RNASE3 GOLIM4 GLDC LRP5 AMOTL1 RUSC2 SEMA6C SERPINB13 GPLD1 IFNG CTRL BTN2A2 ATOH1 PPIL2 ARHGEF40 LPA CLTCL1 USP18 CARMIL1 TADA3 RNF115 IFNA8 SELENOM KANK3 SLC39A6 TBXT FUOM DRG1 SLC35D4 ADM POLI PARD6A CD320 INTS4 FOXD4 SERPINH1 HOOK2 NBL1 VPS33B SERAC1 MED17 SRC GBA2 ADRA1B LYRM9 PEX11A KAT6A H2AC16 C1orf54 RAB36 TMEM234 IFNA17 LYSMD1 PNLDC1 NLK EGLN2 RMND1 METTL3 RPS28 CFAP46 LTBP4 CD163 EWSR1 CAMSAP3 SYCE1 PRX RGR AQP11 OLFML1 CDH5 EDNRA CNTLN NKX6-2 CAND2 ZDHHC21 ATOSB FAABTP RAC1 TNP2 SLC7A6OS MAP6 FCER2 RIOK1 FGL1 TIE1 DDT TSPAN9 CEP295 AKAP12 PRMT9 ADAMTSL1 IGLL1 SNRPA1 TMEM50A ZKSCAN3 ZRANB1 EIF5A2 TTC31 ALG8 HAVCR1 C22orf42 GALT ARRB1 DGCR2 RGMA IPO7 OR2S2 CRACR2A CTSC PWWP2A KLHL25 DDX47 NUTF2 ZNF184 CPSF6 C1orf94 GRID2 BEAN1 C19orf12 SLC35E3 TLDC2 TULP3 FZD4 BCL9 ADAM8 CDC45 ITPR3 DDX19A ZNF414 RAP1GDS1 ERC1 H4C6 TMEM208 SNAPC3 SP8 NINJ2 C6orf136 KIAA1671 NOS2 H3C7 EMC1 HPS4 CTSK RPUSD3 POLD3 WWP2 PARVA DGCR8 FCGR1A SKA1 GABRA1 WDR54 PRMT7 PARP11 GUCY2C FAM221B IFNA4 MAS1L ADAP1 LIF OGG1 PSMB4 C16orf89 TXNDC17 SEC14L2 NLGN1 CRYBB3 UNC5C POLG MUCL3 GUCD1 TDRD12 H4C11 NOL7 CDH1 ADAT1 COA6 BRD10 TPGS2 CCNDBP1 AP1B1 MMP11 CEP43 FRMD1 GATA6 TERB1 ANKRD29 MPC1 C1orf56 CRY1 ARHGEF18 WEE1 FBXL14 MAP3K10 ADA2 NPC1 SNAPC2 GALNT18 TNIK POTEM UBR1 MICALL2 SLC5A4 PIGN PRR18 MYO18B RPP25L RNF182 H3C1 GPER1 C1RL PPP1R10 ABRAXAS2 KLHL7 USP35 AIFM3 ZNF219 DGCR6L RNF186 ZNF710 SF3B3 CLDN5 HYCC1 CPNE9 RPS6 TMEM135 ACOT13 RNASE11 AKR7A2 HIRA H3C8 CDH8 SERTAD3 OR51B4 STXBP2 SLC7A7 BCL3 PITPNB SLC22A3 PRSS16 NEU3 TIMM44 NAALADL2 TRIM22 C2orf81 TBC1D10B ANKRD35 POGZ JARID2 UBLCP1 CIART SEC14L4 PRB4 MRPL9 APEX1 PUM3 EIF3I ZSCAN9 DENND2B H2AC15 ANPEP HDDC3 DKK3 H3C11 MRO LIPG ALDH5A1 ALDH1A3 RNF145 FREM1 CRYBA4 ZNF564 RLN1 H2AC11 SLC17A2 VIP SLC12A4 PLA2G3 FNDC3B GINS4 GAS2L1 CLEC4G PPFIBP2 DDX56 DMRT3 SPTBN4 PDE8A ARNT CTSS PSKH1 NEUROD2 RFPL2 NGRN CES4A LARGE1 NAE1 MTUS1 ID4 IFNA10 GGTLC2 OSBP2 FNDC9 ZFC3H1 C3AR1 KLHL35 CIB1 ADAMTS10 ZNF563 TTC9B PRB1 ABHD2 RASSF10 CYP2A6 TUBA8 RCAN3 ERMP1 ELAC1 TXNDC11 RPS3 ZNF558 MINDY1 MAP2K7 SH3GL2 RAP2A TCEA1 SPRN ZMAT3 H2BC9 GPR15LG CABLES1 METTL17 ZKSCAN4 ANGPTL4 LITAF HFE SYNJ2 ESRP2 ZNF362 SPATS1 SLC5A1 SOCS1 STARD3 LRRC27 UTP4 CECR2 IDO2 PLA2G2A PICALM RARS1 ZNF511 ZNF391 SLC6A2 RHBDD3 SRSF8 ANK1 BKGD TOPBP1 NIPSNAP1 IFNA7 KLHL9 ASB7 SMARCB1 MYCT1 DENND5A TCEA3 RIIAD1 TTLL3 ZNF358 MED31 NR2F2 TIPE2 KARS1 TTC39C NLRP10 GSPT1 DOK6 NOL3 AGRP BTN3A1 SETDB1 INSL6 ELFN1 KANK1 DAGLB AARS1 PSMB10 CCDC89 SEZ6L TXNIP TPMT MTFP1 HAUS6 C16orf86 RTTN PISD NOX4 DCPH1 AIMP2 ADAMTS18 MBD1 DACT2 H3C6 GNAZ GOT1L1 DTNBP1 TOP3B PLA2G15 TPST2 ANO6 THEM4 TEAD4 ASPHD2 FBXW9 ZNF441 CTR9 SCAND1 ZDHHC4 NKX6-3 CTAGE1 CYB5R2 RGP1 SETBP1 AKT2 OR10A3 TXNRD2 RANBP1 MMP3 STARD6 OR2W1 TICRR SRRM1 CHST5 C18orf54 H4C5 DQX1 CRTC3 BCL2L13 GAS2L3 RAB2B H1-6 CEP89 MLLT11 DESI2 TSSK2 NDRG2 HTRA2 ASXL3 CLSTN3 RFX3 CAAP1 NCDN PRM1 SF3B4 MTCL2 CHSY1 CATSPERE PTGR3 ENDOD1 ZNF532 H2AC18 LRRC36 H4C4 GPR31 BLCAP MRE11 MLKL ASCL3 DCTN1 ATAT1 FURIN SMOC2 ANXA9 WDR27 KHDRBS1 IL22 IQCE H2BC17 BEST2 HIKESHI BTN3A3 MAN2A2 OR52A1 INO80B GPNMB CD2BP2 ZFP90 ETV6 CCL21 RAB27B CYP2W1 TTC1 IRAG1 IFNA6 TUFT1 TPPP2 PIP4P1 BIRC2 NF2 ERCC4 RPL36 H4C8 MALSU1 MIA PSMB2 SYF2 TBX1 PLA2G2E SLC7A10 PLEKHG1 WARS2 FAM53B SNAP29 CD163L1 BLM LRRC19 SCYL2 GOLGA7 IL17RA CEP57 RNASE7 H2BC15 PHAF1 ENOPH1 SLC7A4 SEC14L3 MAS1 MNT FANCI NUBP1 GJA5 LYPLA1 SFT2D1 SERPINB5 ADRB3 TRIM27 SLC2A2 H1-5 MESP2 C6orf120 RNASE2 IFNA5 RBP5 RNF215 ANKRD34A MRPS11 LSM3 TRIQK CTNNBL1 PEX11B SLC1A1 LRRC32 GRK3 MED7 CYP2B6 CDV3 DMAC1 GPR160 MTMR3 MTMR2 FANCG GAL TRIM66 CHD2 GABRB2 TMEM231 H2BC11 PLEKHA1 CA14 CCZ1 RRAD MCEMP1 SFTA2 IFNK RANBP6 HIC2 CCDC157 GRM7 PDE4DIP H2AC13 FOCAD TSPAN8 RANBP9 DOCK8 C22orf15 RFPL1 RSL1D1 EPB42 CCDC178 KIF21A NTRK3 LRRK1 MROH8 AKIP1 PDHA2 MMP10 ACTMAP CCL25 NIPAL3 CAND1 SYTL2 OAZ3 SGCD ZNF385A EPM2A SDF2L1 HSCB NEFH CLSPN ZNF507 INPP5K DPPA3 PLAA UNC45A IFNA2 ELAVL1 GET4 MSL2 CLEC4A MYNN ATP6V1H CNKSR3 C17orf100 RAB11B CD83 TSPAN5 ETAA1 CIAO2B CHLSN BNC2

Column: 13048_2022_969_MOESM3_ESM.xls-common-DE_mRNA; 13048_2022_969_MOESM3_ESM.xls-common-DE_CNV
Caption: uncovered 108 genes as overlapping genes in both expression and CN signal levels (Fig. **2**)  Additional file 3
Genes (95): RIIAD1 SYT9 FHOD3 IRX5 ADRA1B SLC39A2 RAB27B GAL C1orf94 CCDC68 CD274 MCTP2 SLC13A5 MMP26 SLC5A1 GDF3 GJA8 SGCD MMP10 SH3GL2 NTRK3 VSTM2L CDHR1 LMO1 SLC22A2 CECR2 RNF186 TSPAN8 H1-5 VENTX OR2B6 SV2B PDCD1LG2 CD209 PRMT8 ZFP57 H4C6 TEK SLC22A3 GPX5 PDZK1 NKX6-2 MMP1 GLIS3 CACNA1C OMP NAALAD2 CDH8 TSSK2 SYNM TNFRSF17 SLC14A1 MMP3 NKX6-3 PNLDC1 FRMD1 CCIN H4C13 FCER2 DPEP3 DMRT1 TBXT DMRT3 MBD3L1 CDH20 RIPOR2 TEKT5 MBD3L2 PCSK6 SEZ6L RFX4 CALY CCL19 KNDC1 INSL4 H3C7 LIPG H3C11 NOS2 SLC14A2 VPREB1 FOXD4 PLIN1 CNTN6 DPYSL4 CRYBB2 ASCL3 NLGN1 PLA2G2D INSL6 DQX1 PLA2G2A C16orf89 CLEC18A SPATA16
